Gene lists read by software from the paper's tables and supplementary files (Rummagene). Names were converted to human gene symbols, whatever the organism studied; row order is not kept.

Genes (164): ACOX3, ALDH1A3, ARHGAP12, ATG2B, ATL1, ATP1B1, ATP2C1, ATP8A1, ATP8B4, BCDIN3D, BCO2, BEX4, BLCAP, BTBD19, C3orf38, CAMKK1, CBX8, CBY1, CCDC149, CCDC43, CCP110, CCR5, CD300LD, CDC27, CDK12, CDKN2A, CHPT1, CLCA4, CLINT1, CR2, CSNK2A1, CST3, CTDSPL, CYB561A3, CYP51A1, DCK, DMTF1, DORIP1, DRC7, ELOVL7, EPOR, EYS, FAF2, FGD6, FOXC1, GAB1, GALNT2, GCC1, GJB2, GLO1, GPN1, GPR42, HBB, HECTD1, HOMER1, HOPX, HRH1, HS2ST1, IDO2, IL15RA, IL36RN, IL5RA, ITFG2, ITPRIPL2, KCNH7, KCTD13, KIFBP, KLF4, KLK10, KLK7, KPNA3, KRT15, KRT17, KRT18, KRT4, LACC1, LEO1, LIMA1, LOC107987462, LRRC75B, MAB21L4, MADCAM1, MAP4K2, MFAP3L, MFSD8, MGST1, MIS18BP1, MRPS5, MYO10, NCR3LG1, NDRG2, NIP7, NME7, NR1D2, OTOA, P2RY6, PABIR3, PCGF1, PEX16, PEX19, PGM3, PIGN, PIP5K1A, PLIN4, PNMA1, PRMT3, PRSS27, PTK6, RBBP4, RIMOC1, RPL36A, RPRD2, SAP30L, SENP1, SERPINB4, SHLD1, SLC12A8, SLC24A4, SLC35A4, SLC41A2, SLC7A11, SLFN12, SMIM3, SMPDL3B, SND1, SNUPN, SOCS6, SPATS2L, SPRR2A, SPRR2E, SPRR2F, SPRTN, STAP2, STK35, TBC1D25, THBS3, TIGD7, TMPPE, TMPRSS11B, TOB2, TPCN2, TRMT10B, TRMT6, TRUB2, TSPAN17, TTL, TYW2, UCHL5, VAMP1, VSIG10L, WDR5B, WFDC2, ZBED5, ZCCHC18, ZGPAT, ZNF117, ZNF136, ZNF160, ZNF331, ZNF432, ZNF630, ZNF699, ZNF737, ZNF805
Column: Data_Sheet_1.docx-1-Gene
Caption: the raw reads were filtered in order to remove adapters, contaminants and low-quality reads (**Supplementary Table 1**)  Click here for additional data file

Paper: PMC9237529
